Paper: PMC12398831
Source: Rummagene, which extracts columns of genes from supplementary tables. Genes are given as human symbols even where the study used another organism, and not in the table's order.

Column: mmc2.xlsx-Table_S8-Unnamed_2
Genes (22): ADRB2 BHLHE40 CFAP43 EEF1AKMT4 H3C10 NBEA GPNMB SNAP25 UNC80 PDE4B PRRG4 C2CD4A HTR1A GRK5 FOSL2 IGSF10 COL8A2 SHISA9 FAM107A IRF9 SOCS3 PITPNA

Column: mmc2.xlsx-Table_S9-Unnamed_2
Genes (46): H3C10 VAT1L PITPNA SNAP25 GRK5 CFAP43 SHISA9 DOCK9 CCDC88A PDE4B ASAP1 ANKRD26 COL8A2 NBEA IRF9 DKK2 IGSF10 HELB RNPC3 FOSL2 SASS6 EEF1AKMT4 GPNMB CHORDC1 THBS1 PRRG4 EPGN BHLHE40 GABRA4 MYEF2 LCORL SPAG17 SGO1 C2CD4A HTR1A CDKL5 FBXO32 USP33 CEP83 FAM107A ADRB2 SOCS3 GNAQ TMEM255A TRIB1 UNC80
